Paper: PMC9685672 (part 3 of 4)
Source: Rummagene, which extracts columns of genes from supplementary tables. Genes are given as human symbols even where the study used another organism, and not in the table's order.

Column: Table_6.XLSX-turquoise-module-gene-genes
Caption: correlation coefficient were merged to obtain 10 modules finally (Figure 3B). As shown in **Supplementary Table 6**  Click here for additional data file
Genes (2485): TASP1, BPNT1, TENM1, ZNF280C, AIM2, CRCP, NDUFA5, NCKAP1, ZNF283, NUP88, CCDC18, ARHGAP5, CTCFL, DDX31, YTHDC2, TMEM161B, COG5, ARK2N, SRP9, SOS2, WRN, SDR42E1, POLR3B, SECISBP2L, ERCC8, POLR1B, PIP4K2A, FAM13B, NRF1, SPOPL, COMMD10, INVS, ZNF626, ARHGEF6, FAM8A1, CEP350, CHML, ZNF394, ELP4, SGO1, TRAF5, TMEM208, TUBGCP4, SLC25A15, POC5, ZRANB3, SAXO6, PEG10, SLC30A7, ZNF790, ORC2, BANK1, EXPH5, DHRS7, RBL1, MPC2, ZMYM1, VPS4B, MAP4K3, ZNF730, ANKRD13C, SLFN12L, TCTN2, MED7, CLEC4C, SKA2, EIF3L, NUDCD1, RIPK1, AIDA, SMIM12, FOCAD, PAWR, FAM227B, NHLRC3, ZNF225, MTERF3, DLG1, TOMM20, METTL8, ZWILCH, G2E3, NBEAL1, CNKSR2, G3BP2, POGLUT1, BIRC6, REPS1, SIRT5, AK9, DCAF16, PAN3, PLRG1, TWF1, MYL12A, USP16, ZNF441, ERAP1, SH3D19, PKIA, ZNF235, OXNAD1, EYS, KRABD5, TRMT2B, DBR1, SPRTN, CLC, ZNF365, PIGB, ATL2, PYROXD1, RANBP17, RPS6KB1, ZFP14, KDM5B, PARPBP, ZNF709, KLF12, ZFP28, PRKCQ, TRAPPC8, COG6, DHX35, MFN1, CCSER2, HMGCS1, PLCG1, NOG, ACYP1, ZFP1, DNAJB9, BBS7, ZNF83, DNAJC18, FANCC, ATP11C, XPA, APPL2, ZNF548, MIB1, IL26, PMM2, ARCN1, RBBP6, LETMD1, ZDHHC15, GPAM, NAA16, MAP3K4, ZNF805, ZNF681, JADE1, HACD3, ZNF347, GEMIN2, TTC39B, GOPC, ENSA, TMPRSS3, MS4A3, SRPK2, SEMA4D, PI4K2B, POLG2, CLCN3, SS18, PARP4, TIMD4, ARL6IP6, INPP5B, ERO1A, ITGA4, KLRC1, RFT1, PEX1, NBPF3, CSNK1A1, HYCC2, XRN1, NADK2, TMEM242, SGCE, KIAA1328, ARHGAP25, TMEM135, TFAM, CD274, IFT25, PAICS, TDRD3, SEL1L, WARS2, CDC23, TARDBP, ZNF724, RBBP9, SFI1, FYRD1, SOCS4, MBNL1, RECQL, CHORDC1, ZNF280B, ZCCHC17, ATP13A4, SLC25A26, ERGIC2, ATF2, GSAP, NEMP2, NUDCD2, PSIP1, SAAL1, FIGNL1, DCUN1D2, HACL1, TMEM220, UBL3, PDCD10, EML5, SATB1, CRIPT, TPRG1L, AGTPBP1, SLC38A1, CYLD, ERP27, PTPN4, SLC30A5, LMBRD1, TEFM, C15orf40, ANKAR, KAT6B, ATG5, VPS33A, SMCHD1, KPNB1, PRP4K, AK3, BTBD8, KRABD4, ILKAP, SPG11, RRH, ZNF766, CNOT6L, TGDS, ZNF527, LCORL, ZNF484, SCYL2, PPM1A, CLEC2D, PCYOX1, MNAT1, RICTOR, THADA, GPATCH2L, CDC37L1, SLC20A2, WDR35, SIDT1, HUS1B, C5orf63, MBNL2, ZNF493, RWDD4, TMEM50B, GPATCH2, IPO7, GEN1, AGBL3, SLC7A11, SETX, NAP1L2, SHQ1, MORC3, SKP1, SLC35F2, CD8A, NUP37, NUP35, ARHGAP15, MRPL19, GALM, ZKSCAN1, ACAT1, METTL2B, DCUN1D4, CAPN7, C2orf69, HECTD2, TMEM263, COA5, TUBE1, STX7, ZNF37A, ANAPC10, ZNF146, ZNF420, RNF138, DHFR, PSMD14, ZNF487, CCDC171, CDNF, PSMD12, PATJ, FASTKD2, HYCC1, ZNF829, RASA2, NUP50, MEAF6, LZTFL1, IER3IP1, ZNF599, HPS4, NDUFB5, SMURF2, PRPF40A, SH3BP5, PTCD2, ZNF254, FASTKD1, AKAP11, PBDC1, GSDMB, POLR1D, CUL2, CAMKMT, ANKRD36B, ACTR5, DCAF17, OSER1, AVIL, ZNF563, LCOR, ITSN2, SPTSSB, RFX3, SUZ12, PIK3CA, TAB2, ZNF624, ZNF649, DUS4L, CCNC, HIGD1A, TTPAL, AKAP9, CEP97, ATAD2, MED23, ACAT2, ZMYM4, ANKRD28, ZNF780A, SYPL1, LRBA, ZNF678, TAF1, CFAP44, ATAD2B, C5orf34, RAP1GDS1, UBE2N, MTA3, GMEB1, MCM8, MYNN, ZNF180, HPGD, SLC35A5, RFC5, PLEKHA8, EPG5, SKAP1, SWT1, RLF, RNF7, ATL1, CRYZL1, SVIP, GPR171, NR3C1, PPIG, VPS13C, UBLCP1, CRTAM, RASGRP3, SYAP1, SUPV3L1, ARHGAP11B, ZNF33A, CEP44, MTMR1, RAD17, ZRANB2, TEX30, ARHGAP42, FNIP1, FBXW2, MTMR12, ACVR1C, TSPYL2, LEAP2, IVD, NEDD1, YWHAB, GTF2H3, TDP1, CCNDBP1, SLC33A1, ESCO1, MID2, FYN, EXOC2, MCOLN2, XPNPEP3, WDSUB1, ARL6, HMCES, TSSK3, BCL2L15, GPATCH11, TMED4, CENPL, C17orf75, XPR1, FAAH2, GPR183, METAP1D, ANKRD44, CYP2U1, PUM2, SCML1, MBNL3, MRPL42, DYNC1I2, EXOSC9, KLHL11, SGTB, ZNF14, GLCCI1, ZNF432, RHOH, ATP6V1H, CNST, ZRANB1, MICU3, CHD9, KLRB1, SSBP1, CENPC, USP13, ZFAND4, AQR, CD40LG, S100PBP, CCDC191, SETD2, CUBN, RNGTT, BTN3A3, ZNF830, BMPR2, KLHDC2, PLEKHA3, ERLEC1, PCNP, PPP6R3, NUP54, TGS1, MRPS18C, KIFAP3, FANCI, TAOK3, EFL1, TAS2R46, TMEM123, PPP1R12A, CBX5, ABCD3, EIF2A, NUCB2, IL7, BBS5, ZNF439, OTUD7B, ZSCAN16, APOL6, RAB11FIP2, PITHD1, CTH, CAND1, LIPT1, SLC25A12, GPBP1, TMX4, ARMC8, HRH4, GCNT4, TRNT1, RPGRIP1L, VAMP4, MGAT4A, FNDC3A, ZNF852, NEK7, NAP1L5, NUP205, CNOT2, TMEM106C, TFG, USP14, CCDC14, DOCK9, CEP128, YIPF4, ERMN, CDC14A, RAB23, HLCS, IMMP2L, AIMP1, FKTN, HOMER1, CDK17, RNF4, SMC5, WDR89, FARSB, PDGFC, HERC1, WDR76, CREBRF, TBCEL, NOL11, ERO1B, MCM6, NF1, MSANTD4, ENPP3, VCPIP1, TARBP1, KAT6A, TMEM106B, ZNF383, ZNF708, ERBIN, LNPEP, TBC1D23, CD99, CD3G, BZW1, GINM1, PPP3CC, API5, OSBPL9, RPAP3, PPP1CC, PLEKHA1, LRRC39, PNRC2, CCNT2, VCPKMT, TMA16, ELP3, ARL13B, ZC3H6, WDR75, NAA30, ARMCX3, VPS50, CHMP1B, NCK1, HINT1, ZNF234, STX17, CD200R1, EPS15, SLC36A4, IFT74, USP15, RAB3IP, SCLT1, BTN3A2, NAT10, PDZD8, PDE12, SHPRH, MTBP, MSMO1, ZBTB41, USPL1, RAD18, MBLAC2, ETAA1, SESN3, ZNF322, TM9SF3, BRWD3, VTA1, TMEM128, TLK1, PARP11, GNPNAT1, ZMYND11, CD164, GCLM, RPSA2, USF3, WDR82, KPNA5, HP1BP3, MPHOSPH10, DCAF8, KIN, DDX24, SRSF6, SLC9A6, UBE2Q2, CKAP5, MDM4, AMD1, RC3H2, CCDC138, RNF168, RIOK3, NUF2, NKAIN3, CBR4, MTNAP1, TBL1XR1, PWP1, SLC30A6, ST8SIA1, ZNF440, DNA2, ZNF586, HUS1, OR52N4, FAM111A, ACBD5, TM2D2, MIMS1, SENP1, NEK1, ZNF614, FER, SYNCRIP, CKAP2, ITK, PDSS2, WWOX, MED17, NEMF, FBXW11, ABCA10, TXK, XRCC2, TPK1, TRIP11, CMTR1, ATG14, SCFD1, EXOC5, ZEB1, GCH1, BPTF, GGPS1, SLC9B2, C10orf88, NUBPL, ITGB3BP, NUP153, DNAJC8, ZMYM5, PDE7A, KLHL27, VTI1A, EPB41L5, RNPC3, SPICE1, C5orf22, DBT, IQGAP2, SLC16A10, RAD1, ZNF84, RC3H1, FAM91A1, DOCK10, CDC123, HEXIM1, PHF10, MAP9, SLAIN2, ATP8B1, BPGM, HBP1, CENPK, TIGD7, CNOT6, STK38, METTL15, LIN9, TERF1, WDR26, SLC10A5, COPS2, ABCD2, TNPO1, CROT, MTR, FBXO36, RPP30, DYRK1A, MALT1, PHC3, VSIG1, BBX, TRIM5, LPIN2, CCDC122, DPY19L2, RAD21, ZNF160, C2orf15, ADNP, MED1, LZIC, ALDH18A1, MS4A2, C2CD5, GOLGB1, RAP1B, CCNH, CENPI, HERC3, MMGT1, UGT8, SPAST, JMJD1C, PDS5B, VPS13B, DPP8, UPF3B, IMMP1L, LRCH3, ANKRD12, FRG1, ZNF607, RIMKLB, CEP135, DYNLT3, UGCG, TRIM59, ZNF879, FGF9, CDC42SE2, ARPP19, ZNF430, NCBP1, ZNF292, RBM43, NT5C3A, INPP4B, GNPDA2, SMG1, TRIM4, ZNF75A, SP140, GBP5, ZNF136, USP53, GLS, RBM48, C1GALT1C1, NDUFS4, CHD1L, ZNF266, SUCLA2, NSMCE2, RCL1, NME7, POLR2D, THNSL1, IMPG2, NASP, MPHOSPH9, GSPT1, MAPK9, FABP3, UMPS, QRSL1, CASP8, CWF19L1, AKT3, TRIM52, ZNF699, ARL5A, SAMTOR, RMND1, SET, FAN1, GABPA, NVL, SNX25, PGRMC2, PRKDC, RPAP2, ZNF460, CDK13, FMR1, HEATR5B, IMPA1, EMSY, SLC39A6, SLC30A4, COG3, ELP2, TBPL1, PFKFB2, CHD6, METTL16, PPP1CB, RABGAP1L, KLHL20, RBM45, PRPF3, DCUN1D1, CHIC1, YEATS4, DDX60, YIPF5, RPEL1, RSBN1, FZD3, EXOC6, TRAPPC13, CUL4B, ZNF329, OGFOD1, ALKBH8, SNX6, GTF2E2, TBC1D19, ZNF404, ACAP2, MANEA, CDKN2AIP, INTS6, TAS2R31, BCAS2, RFESD, PSMD6, ATRX, STK17A, FUT8, ZMYM2, NFAT5, DRC2, RPS6KA5, ZNF549, PLPP6, SLC35F5, P2RY14, RNF43, VPS13A, EXOC4, TMEM243, C5orf24, KIZ, ATP10A, NCOA2, CCDC28A, CEP85L, MRPL1, ACTR3C, PPP4R3B, TRAPPC6B, TRMT11, PHACTR4, BTN3A1, N4BP2L1, TMED5, TNRC6A, THEMIS, NOP14, CDCA7L, ENOSF1, BRIP1, GPD1L, SFT2D2, MLLT10, ZNF514, SNRNP48, ZNF823, ZNF492, TMEM41B, ZGRF1, DNM1L, CDKAL1, VEZT, GPM6B, ZDHHC6, ZNF568, IFT80, CHM, ZNF12, ZNF732, PSMB9, RSL1D1, RSF1, WDR20, SUCLG1, STK4, STXBP4, WDR43, PTBP3, RAB2B, RAB39B, ARHGEF12, HAUS8, PRPF39, NMT2, ZC3H14, FBXW7, KPNA1, ZBTB11, IKBIP, SASS6, NIF3L1, AGL, AIG1, DGKE, U2SURP, ZNF571, NDUFAF4, PCMTD1, ZNF675, UST, UGDH, LYAR, DENND4A, NAA15, PIGF, CLYBL, SFXN1, RORA, APOOL, IFIH1, ZBTB33, TRAF4, PEX7, ATIC, ZNF567, TMEM116, ZNF585B, ALG6, CPA3, MTERF4, MGA, NIPAL3, DNAJC2, RASGRP1, ZNF813, OSBPL3, USP25, KCNQ5, LMO7, RASGRF2, PCGF5, TC2N, STAT1, DCUN1D5, CNTRL, ABL2, APTX, IL5RA, SYCP3, HSPA8, LSG1, USO1, USP12, TRMT13, SNX4, PPP2R1B, GPR180, GBP7, OARD1, FOXN2, GMPS, PSMD5, FBXO25, DNAJB14, PPHLN1, NDC1, SSR3, NDUFAF5, UHRF2, GBP2, CALU, ARHGAP12, HAVCR1, CRBN, B4GALT4, DENND1B, NEK11, HIVEP2, OTUD4, LNX2, EIF2B3, TRIM24, ECI2, GLMN, GIMAP7, WTAP, SLC16A7, MTMR8, MFSD11, PRKD3, CCAR1, CEP95, CSNK1G3, PMPCB, UBA6, PDS5A, ZNF302, DMXL1, NSA2, MOCS2, TPR, TXNIP, ZNF227, NCK2, PPIA, TBC1D2B, NOP58, KRAS, NIPSNAP3B, ZNF845, C9orf85, SLC17A5, TMX3, RNASEH1, WDPCP, ITGB1, ZNF761, PFDN4, FBXO3, DNAJC24, VBP1, AZIN1, ZNF660, C11orf65, TOB1, MMAA, P2RY10, DCK, TMEM67, OTUD6B, ASB7, ZNF814, DENND6A, IL6ST, ELF2, BRWD1, PDE3B, MPLKIP, RSRC1, NDFIP2, LYPLAL1, MTM1, TADA2A, MARK3, ZNF154, NCOA7, COX7B, BCL2, UBXN7, KIAA1586, CYTIP, LTN1, ZNF555, NR3C2, NKRF, FCF1, ABCC4, FAM199X, ZNF148, CCDC59, RBSN, LMLN, MED6, KCNA3, ICE2, RNF170, PARN, DAP3, TGFBR2, RNF115, LRRC40, GTPBP10, WDHD1, PLAC8, MTRF1, ANGEL2, RANBP9, RTCA, ZC4H2, ZNF483, ARL6IP5, NPM1, ZNF43, CCDC141, EID3, REV3L, FBXO7, ISOC1, JMY, HNRNPLL, MPP7, ZFP82, THEM4, USP33, AP4S1, NAF1, COX11, BBS4, UFSP2, JAK2, SLFN5, SOS1, ADIPOR2, CEP83, TIA1, ACVR2A, EEA1, ZHX3, RASA1, NAPG, TCEA1, CCDC93, TSLIG2, DSN1, GABPB1, SMAD4, SAMD9L, NT5DC1, MIA3, TRAT1, THOC2, TAS2R13, ZNF850, USP6NL, ZFX, STYX, SRFBP1, TRANK1, ABCB4, SCAF11, SMC4, BMS1, ZNF557, RECK, LATS1, GXYLT1, CAMK4, CDK5RAP2, MAT2B, ZNF714, SKA1, TAF2, ATAD1, RAB18, LSM8, IFT57, SETD4, ENTPD4, TADA1, OPTN, SFMBT2, SPPL2A, LSM6, ZNF564, BNIP1, TEX10, CMC1, CCDC90B, ZNF226, FANCD2, PHEX, DORIP1, ZNF518A, PCCA, NDUFAF6, TMEM117, ZNF449, SMIM15, HSP90AA1, COBLL1, PKN2, MCCC1, UVRAG, PPID, PCNX1, HHLA2, MBTD1, KRIT1, RPF1, PRMT3, PDK3, CFAP97, GCLC, FUBP1, RNF125, GDPD1, PIK3R1, SMYD3, TRIM22, HERC6, DDX18, ANKRD17, CCDC62, SAMHD1, ABCE1, BCO2, MTERF2, ZNF468, ZMAT1, ITCH, NAA50, OXR1, MAN2A1, ZNF565, NAA25, TAS2R8, SLC41A2, RAB30, MICU2, GMCL1, PJA2, RIC1, DDHD2, KPNA4, CWC22, CHD1, TMEM182, TMEM154, TRAM1, TMTC3, RABGGTB, ZNF621, PLK4, SPTBN1, TIMM21, NANP, CASP10, LYSMD3, CFAP36, TPH1, ADK, DHX29, NR2C1, COQ10B, IL12RB2, HELQ, RMDN2, HINT2, NIPA1, CEP57, ZNF80, DTWD1, HSF2, GPR174, PHF6, PTER, SACS, MICAL3, KPNA3, EIF5B, UBE3D, MTRF1L, FBXO32, PHTF2, BTG3, ACADM, PCMTD2, PIK3C2A, WWP1, CTSC, RASSF3, UHMK1, WDR48, IFI16, NCR3LG1, SMU1, ARB2A, MPHOSPH8, WEE1, SKIL, IST1, CDKL1, ELOVL4, PHF11, ACBD6, RIOK2, CAST, PPP3R1, ANP32E, CWC27, LRIF1, SMAD5, MGAT5, NEMP1, CYSLTR2, BOD1L1, RCHY1, IAH1, STAG1, F2RL2, ATG4A, SRR, ZNF726, TRAK2, XPO4, SEMA3A, ZNF345, C18orf54, XPO7, NR1D2, ACP1, SYNRG, YAF2, GINS4, BBOF1, IRAK1BP1, UTS2, ZNF510, THAP6, CSE1L, PPP2R5A, EOGT, LBH, ZNF846, ARMC2, BORCS5, TM2D3, RBM12B, MIER3, PAM, FAM76A, SLC35D1, MAGOHB, RFC1, HSPA14, SLC38A9, GMFB, ZNF836, SLC25A46, ZCCHC4, ODF2L, PSPC1, EFHC1, NSUN6, CTSO, ZNF682, ZNF782, PRKCH, SLC18B1, GCC2, STAT4, METTL25, TBCK, SMAD2, SP4, CEP290, NUP160, TMEM209, SRPK1, SPIN1, UCHL5, NGLY1, SUCO, IDE, SLC38A2, EPM2A, AP4E1, SCAI, TSEN15, SEC24B, ZNF382, ARHGAP10, SCAPER, HSF5, N4BP2L2, ALG13, AVEN, SLC71A1, CD244, FAM161A, CLIP4, SEC61G, TEX9, TAX1BP1, MAP2K4, SPCS3, TSPAN13, HACD4, ZNF28, ZCCHC18, MTIF3, CEP120, CACYBP, EPHA4, CNOT1, ROCK1, ZFP69, AP1S3, EIF2AK3, ZNF431, ZW10, STARD7, SEC61A2, BMPR1A, ALDH1A1, TCERG1, CNOT7, ANXA2R, LMBR1, LYRM7, EIF1AX, SMARCAD1, SEC22A, CHD2, CCNB1IP1, RBM34, SCAMP1, ZNF597, CAPS2, STAG2, EDRF1, SH2D1A, ITPR2, ADD3, SENP2, USP37, TBC1D5, ERMP1, PIBF1, ERMARD, PIAS2, ZNF791, FIP1L1, SNX14, SMARCA2, SLC25A30, ZCRB1, FEM1C, KLHL3, EMB, PLS1, ICA1L, UTP23, DPH5, PITPNB, LPIN1, SMIM8, PMS2, CD2AP, BCAP29, DPY19L3, RIF1, HTATSF1, LEMD3, INTS7, NPAT, PUS10, NECTIN3, LDAH, FAM135A, MAP7D3, CEP295, ICE1, CCP110, TRIM23, NDRG3, CPNE3, AEBP2, LRRCC1, RAB9A, SAR1A, SRSF1, MCPH1, WDR36, LANCL1, ZDBF2, ELMOD2, IL33R, COPS8, RINT1, PPP3CB, IL23R, MFSD8, LEPROTL1, ALG9, RPL41, ZNF24, SYNE2, DDX1, IPO9, ANKMY2, PIK3IP1, SNRPF, NDC80, NOLC1, OLA1, CYP20A1, CAMK2D, SACM1L, SPATS2, CCR6, GALNT11, FAM76B, ZNF655, ZNF30, AGO3, ZC3H8, RALGPS2, ZNF208, ZNF257, KIAA0586, DNAJC10, ZNF101, PREP, MRPL30, DDX52, AKIRIN1, AP5M1, RIGI, ZNF189, RAD50, CCNT1, AKAP5, CCDC117, SENP7, HDIP1, MIS12, REST, GLRX3, DIS3, ZNF443, GPR18, KTN1, TMEM68, PNPT1, ZNHIT6, ECHDC1, AFG2A, ABI1, SECISBP2, CLASP2, PDCD4, ABHD17B, PRKACB, UBR2, ZBTB37, ZFP62, ANKRD46, WDCP, UTP15, TPP2, RABEP1, RYK, SSR1, PARP8, RIMOC1, MED13, L3MBTL4, TAF11, KIDINS220, CCDC66, ZNF519, ZNF202, RFTN1, FBXO21, GOLT1B, CCDC7, KIF3A, MTX3, ZNF391, RUFY2, RBM15, CLOCK, EFR3A, CENPE, RPS29, ZC3H13, ETS1, LRRC37B, OR56B1, BRCA2, ORC5, YIPF7, SNRPG, TIPRL, NCOA3, MTMR2, B2M, AKAP7, NUP155, PIGK, TOR1AIP2, CLINT1, PTBP2, PARP1, PTPN13, ASF1A, BLTP1, HPS3, TRAF6, ADAM22, ITFG1, VAV3, TNKS, TAS2R10, USP45, RIOK1, PDE4D, HCFC2, METTL5, MAN1A2, ZNF343, WDR70, DZIP3, ZNF799, TRIM37, PIN4, PTPN22, CREBZF, CD2, PPIH, CDKN1B, TMEM87B, CDK5RAP1, VWA8, SPAG9, SSX2IP, ZNF569, ORC4, RAD51B, ZSCAN30, ANXA7, SUCLG2, ATP6V0A2, PDP2, AKR1C8, RANBP2, ASCC1, SOCS5, AKTIP, BET1, ZNF596, UBR1, AGPS, ZNF121, NKTR, PTGES3, PUS7, NOC3L, TRPC1, TP53RK, LRRC28, FARP2, SEH1L, SREK1IP1, CCDC88C, ABHD18, SEC22C, CCNE2, FBXO33, CARF, MDN1, LIAS, CRY1, EXD2, OMA1, CLCC1, RNASEH2B, SLC25A36, PER3, BDP1, BTF3L4, EFHC2, ZNF507, RGS1, ANKRD36, ATL3, PCM1, TUBGCP5, TMEM267, RAP1A, SEL1L3, FNTA, PLEKHA5, CUL1, ATF7IP2, PAPOLA, RMDN1, PRPS1, MS4A1, TUBD1, BTBD1, RNF216, ZNF470, MRS2, OFD1, PARD6B, ARFGEF1, JAK1, RALGPS1, POLB, INTS6L, PSMA3, ZNRF2, CLEC2B, NBAS, ZNF506, GZMK, MAK16, ZBTB35, POLR3F, SLC12A2, STXBP3, ARHGAP11A, TCN1, DPH6, ATAD5, SIKE1, ALMS1, USP38, SLC39A10, ROCK2, TCP11L2, C9orf78, UTP20, NKIRAS1, MSL2, URI1, SLC10A7, FRA10AC1, ZBTB10, MIER1, HERC5, HLTF, BORA, MAP3K2, TMEM65, NUB1, EMC2, TMEM38B, ZNF528, VRK1, ZDHHC21, ARIH1, PDK1, ZNF711, LIN52, PANK3, SYDE2, CSPP1, ABCB7, SMYD2, SLC35A3, RRP15, TAF1A, GFPT1, DNAJC21, GRPEL2, SLC25A51, MMADHC, NDFIP1, STT3B, SEC23A, THAP5, ANKRD31, PUM3, NDUFAF7, NUP43, CCT6B, PCYT1A, CD69, LMAN1, SLU7, MARS2, MIPEP, ZNF583, TRUB1, ZNF33B, ARL5B, BBS9, SIAH1, PARP14, FBXO22, FSD1L, RNMT, TAS2R20, CHD7, MAP4K5, ZNF639, MRPS35, ZDHHC13, ZKSCAN8, PPP3CA, HEMK2, ETFA, IL15, PRMT6, GABARAPL1, NOL9, RCAN3, MCM9, KLHDC1, EHBP1, MAP3K7, ZNF674, C6orf163, IFIT5, HPF1, RNF19A, VPS26A, CYTH1, MFSD6, HAUS6, CEP57L1, ZNF273, UFL1, TSLIG3B, UGGT1, CWF19L2, FLVCR1, SERPINI1, POT1, POLA1, CD46, CAMK1D, DOCK11, ZNF718, CCDC25, COPS5, SRSF8, SPDL1, ATP7A, MOB1A, STRBP, PCNX2, TBC1D32, SPEF2, RABL3, ZNF880, KDM4C, CAPRIN2, ZNF267, GCFC2, SLAMF1, GTF3C4, ABI2, PPP6C, TYW3, FNBP4, CASD1, AMN1, PROX2, OCIAD2, TAF9B, ZBED2, STXBP5, N4BP2, NXT2, CATSPERB, ZNF22, ZNF729, CCDC91, ADAT2, RTTN, DIMT1, CEP192, ZNF93, EXOC8, GALT, NT5E, POLK, B3GLCT, PZP, SLC4A5, THOC1, AP3S1, CDK6, ITGAV, GNAI3, MAT2A, ACTR3, WDR33, SDAD1, RBBP4, FANCL, KPNA2, MCCC2, GBP6, OXSR1, SMC6, FAF1, ZNF107, TRIM33, ATE1, CDADC1, IL3RA, PRIMPOL, TANK, APBA2, CAB39L, DISP1, EAPP, ZNF284, OXCT1, BTBD9, SLC38A11, ANKRD26, FBXO4, ARSK, ITGB8, CHMP2B, GSTCD, CDC73, HACE1, NELL2, PRIM2, AASDHPPT, ZNF250, ZNF75D, TSHZ1, KLHL7, TSPYL1, PEX2, PTPRC, FZD6, STAM, TAS2R19, SPATA6L, XPO5, FAM3C, KMT2C, ZFP30, MAD2L1, KLHL32, CHAC2, ABCA5, EXOG, DROSHA, OSGEPL1, PRELID2, TTC21B, NFYB, YWHAZ, TTC39C, GOLGA4, ZNF573, CXCR4, ZFYVE9, PPIP5K2, RAB22A, ZNF181, GLO1, LMBRD2, ZC3HAV1, CD8B, LNPK, NAPEPLD, APH1B, TESPA1, NAP1L4, EIF2AK2, HOXA2, ISM1, DTWD2, TEX12, MCUB, EPC2, GALK2, ATF7IP, WAC, PREPL, GKAP1, CEP162, TOMM70, DYM, TAS2R45, ZNF570, TTC27, SLC35D4, ENY2, SLC30A9, ARID2, ADGRA3, SMC2, PRKAA1, HOOK1, ANKRD49, TOP2B, MED10, ARID4A, SLC26A2, ANKRA2, ID2, PAQR3, SLC19A2, OSBPL8, ELF1, HELLS, TXNL4B, RBL2, ZNF277, SAMD12, ZBTB25, ZNF320, ETNK1, RPE, EBAG9, CAAP1, ZNF25, EIF3J, TRAPPC2, QTMAN, ZNF367, MAP3K5, ARHGEF7, FIRRM, ZNF184, METTL4, RPL14, ZNF860, CASK, PTS, USP8, SC5D, MAP2K5, ULK4, NSUN3, EXTL2, CFL2, TSN, RCOR3, PIK3C3, NBN, EPM2AIP1, C1GALT1, DENND4C, MXI1, PGGT1B, ZNF615, PPWD1, SERINC5, ATR, STK26, CCDC82, UTP4, AASS, NPEPPS, HS2ST1, NOL8, FAABTP, KHDRBS1, OR6N2, NFE2L2, ZFP90, ANAPC1, PARP15, ZNF808, KATNAL1, UBE2E1, CD96, ACTR6, VRK2, IBTK, PIKFYVE, MIS18A, ZCCHC7, FANCB, SENP6, UBR7, TYW5, MED4, PCID2, ATOSA, CSTF3, DTX3L, TTC14, EIF4E3, MITD1, CTDSPL2, DCAF1, GTPBP8, PIGN, TMEM184C, PRMT9, SPOP, ATG10, CMPK1, DUSP11, IMP3, IFT88, E2F5, CEP70, IGIP, SEPSECS, SUPT3H, NAP1L3, LRRC58, ZNF85, VPS13D, RARS2, ZFAND1, CIRBP, DPM1, SESN1, HECA, DLST, FRYL, RAB12, ZNF10, UBE3A, XIAP, KIF18A, SMC3, SEC63, DIS3L, CYP4V2, TTC3, SLF2, TMEM245, DYNC2H1, STRN, TDRKH, ZFAND6, SMARCA5, ZNF260, TRMT61B, MMS22L, SCRN3, FUNDC2, MTFR1, CCL28, PAPOLG, SNAPC3, PM20D2, PSTPIP2, PIGW, EXOSC3, IL24, VDAC2, CDC14B, ZNF585A, PPM1K, BRD10, TAS2R50, CD47, PEX3, CEBPZ, PUS7L, L3MBTL3, ZNF738, C18orf21, UBXN4, CGGBP1, RBM26, ZNF429, GPN1, RWDD2A, KANSL1L, ENTPD5, ZZZ3, TFB1M, TAF1B, TTC1, UPRT, DNAJC1, SPAG16, RBM28, CNOT9, APOL2, HENMT1, BTG1, YARS2, ZNF529, ECD, CDC7, PMS1, POLR3G, ARMC1, ZNF780B, FRS2, PCBD2, NUP133, IFT56, ZNF124, ZNF92, CXorf65, ACSM3, EIF4B, SLF1, ANK3, SRBD1, PRIM1, MYSM1, BIRC3, DERL1, KIF20B, PDE8A, C3orf38, ZNF566, RRM1, PDHB, PDCL, TRPM7, PACRGL, KNTC1, ZNF716, ZNF138, ZNF485, CDR2, NUCKS1, ATP11B, ZNF91, RAPGEF6, APPBP2, GPR155, STAP1, ZDHHC2, SLAIN1, TAGAP, NDUFV2, DBF4, VPS54, GALNT3, RPGR, DDX20, AP1G1, ADAMTS6, SLC25A32, INSIG2, PSMA4, INO80, RALGAPA1, UTRN, ACADSB, HEATR1, PGM2L1, ZNF486, DHX36, C12orf42, TTC13, BIN2, TTN, THAP12, MYCBP2, ZNF280D, SON, NIPBL, ABLIM1, BRIX1, SETDB2, ITGA6, FAM114A2, LCLAT1, LIN54, WDR19, ZNF546, SLC9B1, HBS1L, DMTF1, ATG2B, RIC8B, DSTN, LINS1, C1D, TCTN1, HELB, ORC3, ANTXR2, ZNF326, RLIG1, ZNF253, STARD4, KIF2A, ZNF841, ADNP2, ALDH5A1, XKR6, ANKIB1, SLC4A7, CUL5, CALM1, PPP4R2, NARS2, COX14, GTF3C3, EIF5, MORN3, PRKCI, BCLAF1, ESF1, BLM, TCEANC, PHF14, OR6N1, DERL2, L2HGDH, SH3YL1, CYP2R1, UBA5, ZNF32, BCAS3, IFITM1, SAMD9, ZNF622, ZNF680, ZNF654, CARNMT1, DNAJB4, DGKH, MRPS25, HIBCH, TUG1, IFT172, TRDMT1, TMEM156, AGK, ZDHHC17, VN1R1, COPB1, GAN, RFXAP, GTF2H1, MYO9A, PAG1, SNRPA1, A2M, HERC4, DNAJC19, CA5B, KMT2E, USP40, ZNF644, NOL10, GPALPP1, KRR1, FKBP14, BTD, PTAR1, CCDC30, UFM1, SOAT1, KDM3A, KLHL28, AUH, LY9, DDHD1, EPB41, RMP64, VPS37A, BCKDHB, TBK1, TMED10, ZNF354C, SFMBT1, MYEF2, MACF1, TMEM62, PPIL4, THRAP3, NIP7, CCDC15, MGP, IL7R, PSME4, GTF2I, ZBTB44, FBXL4, BROX, KLHL14, ERCC6L2, MTO1, C21orf91, IL20RB, USP34, KDM6A, DLD, TMEM14A, ZNF461, TNIK, THUMPD1, EXOC6B, ZNF611, TSPAN2, DDX6, SLMAP, FOXP1, CUL4A, ATP8A1, RNF144A, ESYT2, SP100, DDX10, IKZF3, TXNDC16, FCGR3A, RPS6KA3, UQCRB, CCDC146, USP24, GALNT1, ATM, CENPH, MEMO1, RALGAPB, GBP4, ZNF638, MRPL39, PIGL, PDIK1L, SRSF11, TTC19, NAA35, UBR3, PGM3, ZNF354B, ZNF606, SPATA13, MSH2, TTC17, ZNF26, UBA2, TES, INTS4, FANCM, HNRNPK, HIVEP1, CASP8AP2, ZNF248, FBXO28, MLLT3, RPL34, ERI1, PLCL1, WDR44, IKZF5, ARID4B, APC, ZNF287, CTPS1, MKLN1, GTF2F2, RBM41, PHF3, PGAP1, MAPK1, GBP3, SARAF, ISCA1, RTN4IP1, INPP5F, ANKZF1, DDX3X, STRN3, ZNF18, ZFC3H1, BTRC, ZBTB14, MAPK8, RFC4

Column: Table_6.XLSX-yellow-module-gene-genes
Caption: correlation coefficient were merged to obtain 10 modules finally (Figure 3B). As shown in **Supplementary Table 6**  Click here for additional data file
Genes (432): NUP85, MRPS7, NDUFA6, NDUFS3, SEPHS1, ATP6AP2, CST3, COX6B1, GPR21, GPX1, TMEM39A, RFC2, NSMCE1, USP4, SURF2, SOD2, EIF3K, POLR2F, C5orf15, PCBP1, COX5B, TMEM147, WDR53, NDUFA3, PDIA4, KLHDC3, FAM50A, SNAPIN, ANP32A, ADCK5, IDH3B, HMBS, FAU, CUEDC2, JAML, CERS6, NDUFB11, C17orf58, GCDH, DNTTIP1, UBXN1, TIMM8B, PSMC5, TMEM141, ANAPC15, NELFE, MRGBP, ECH1, PAFAH1B3, LAMTOR2, SDCBP, MT1F, PRDX5, EIF4A3, DDB1, MRPL27, MRPS11, RAB24, TRMT5, FTL, PSMA7, CHMP2A, FAM174A, S100A8, BATF3, ERLIN2, PSMB3, NT5C, S100A10, PMVK, CTNNBL1, CARS2, MRPL28, PRPF19, HEBP2, IFI35, PDCD5, IFT20, UQCR11, PLEKHJ1, SART1, PPIB, PPM1G, AKAP8L, COQ5, NDUFB10, HNRNPL, UROD, GRPEL1, USE1, POLR2I, TUFM, MRPL20, RPS9, HADHA, TFPT, FKBP4, BCS1L, SURF1, CDKN2D, ERVK3-1, BCL2A1, SPAG7, ZNF688, UBA52, AIP, ZDHHC4, SNRPB, SLC25A11, ATP6V1F, SNRNP25, EBPL, STX10, ROMO1, MRPS12, CDK5RAP3, PRDX3, EMC6, SMCO4, RNASEH2C, MRPL53, NDUFB9, PARK7, NOL12, ATOX1, TMEM14C, DHRS7C, RPS5, PSMB6, ING2, CUTA, SLC44A1, SEC13, MPZL2, NOSIP, GNAS, PAF1, NENF, TJP2, CLTA, PTGFR, GET4, SMUG1, GMFG, RANGRF, RPL15, PIN1, VPS28, RPS15, RABAC1, TPM2, GTF2B, PFDN2, SDHB, PRELID1, PCMT1, GPN3, PSMD9, ATP6V1E2, PXMP2, LSM4, PHF5A, SCPEP1, ARL6IP4, PDRG1, MANBAL, COPS6, EIF6, ARSD, APRT, C14orf119, VNN1, CCT5, NDUFB8, NDUFB3, SLC22A31, CAMSAP1, HHEX, SERTAD1, NDUFA2, TRAP1, RILPL2, GEMIN4, SLC50A1, LAGE3, NFS1, ROPN1L, PNP, COX8A, BST2, PRKAG1, TOR3A, EEF1D, ETFB, GPX4, MRPL58, RAE1, OGFRL1, C15orf61, SSR4, GFER, LYSMD2, ABHD11, TIMM10, TMEM14B, POP4, SRGN, DNPH1, WHR1, LRPAP1, UBALD2, THAP3, RHOQ, NDUFV3, NME2, ARMCX1, ACLY, DHX8, WWC2, IFT46, PUS1, HDLBP, ALG1, AP2S1, PPP1R7, NTPCR, TMEM33, GON7, SAT2, KLHL6, MYDGF, LAMTOR4, S100P, MEA1, ORMDL2, STOML2, NAA38, TMEM258, TCEAL4, SLIRP, TIMM50, SEC61B, TRAPPC3, GPAT4, ATG101, CDK5, SEC23B, FIBP, UQCR10, FADD, NUDT2, SLC9A9, SDF2L1, BID, FDPS, DGUOK, FOXRED1, TMEM160, NRBF2, COA6, VAMP5, PSMD7, TRAPPC5, PQBP1, CHCHD1, ANAPC11, ATG3, NUBP1, SRD5A1, C11orf96, DNAJA3, EIF3G, TYROBP, RACK1, TSPO, PAQR9, POLR2L, LMAN2, RPL36AL, OAZ1, ZNHIT1, SLC3A2, IFI27L2, DHPS, RAB32, SNRPC, PREB, PSMD4, MRPL17, PLIN2, HSPA5, TMEM91, AKR7A2, MS4A6E, MZT2A, CBR1, PCNA, LAMTOR5, PSMB5, CSTB, SCCPDH, HMGB3, CIB1, LST1, THOC6, MRPL40, TNNT1, S100A4, RPL8, THYN1, PSTPIP1, TRMT6, AKR1A1, MRPL34, POP7, MRPS34, FAM47B, PMM1, SMARCAL1, MAEA, PHYH, VDAC1, UBL5, TOP1, ERP29, CLP1, AIF1, STAMBP, CCDC43, ING4, GADD45A, TRMT112, CCDC159, ACAD9, HADHB, C19orf53, CYB561D2, TMEM101, NME3, PGK1, KEAP1, PIH1D1, ENO1, ARF4, EIF2B4, NOP10, COX6A1, DNAJA4, MRPL21, LRRC57, PSENEN, CD48, ARPC5, BOLA1, PSMD2, MSRB2, NARF, COG4, DAPK3, SLC25A20, HSD17B10, PSMD8, RBX1, SDHA, NDUFB7, GEMIN7, SLC25A5, CFD, RNF130, NECAP2, TMEM60, CAT, SIVA1, GABARAPL2, VKORC1L1, WDR45, RPN1, EMP3, ZNF593, KCTD6, ARPC1B, AURKAIP1, UQCRC1, CCDC51, TMED3, ARPC1A, S100A6, VPS25, EEF1B2, WDR46, RPS16, TXNL4A, PHB1, KRTCAP2, SNF8, EIF3I, VAMP8, SNX11, RPL26L1, BNC1, PLA2G7, APOBR, DBI, GUK1, AKR1B1, GYG1, COX5A, EIF4E2, RRAGA, PGP, PANK2, TSPAN4, BRK1, SMG8, PURG, GNG5, NDUFA7, COA7, MPND, GDPD3, LSM10, UQCC2, P4HB, MRPL43, RNF181, DYNLL1, CRYL1, ZMAT5, PRNP, CEBPG, TM7SF3, ANXA5

Column: Table_6.XLSX-black-module-gene-genes
Caption: correlation coefficient were merged to obtain 10 modules finally (Figure 3B). As shown in **Supplementary Table 6**  Click here for additional data file
Genes (181): INPP4A, ENPP4, TGFBR3, ARHGEF3, SPN, GK5, MXRA7, AGPAT4, GNG2, SLFN13, MYO6, NKG7, STK39, PTCH1, USP28, SLAMF7, KIF21A, EIF5A2, IFNG, FAM169A, FCRL3, C1orf21, ZBP1, PAFAH2, FAT4, PLEKHF1, EPB41L4A, NCR1, GNPTAB, NFATC3, ENPP5, CBLB, YWHAQ, JAKMIP2, TMEM181, CCDC89, LGR6, CCL4, CLDND2, RAB37, GZMM, KLRF1, CEP126, HERPUD2, TET1, GFI1, LIMA1, KLRC3, SLC14A1, STARD9, ADGRG1, RAP1GAP2, YPEL1, NCOA1, IKZF2, PPM1L, PYHIN1, POFUT4, RHOBTB3, KAT2B, CST7, FEZ1, LPP, TGFBR1, CD38, ZBTB38, SYNE1, KLRD1, AGAP1, TSPAN5, AKR1C3, CHAF1B, CEP78, SYTL2, PRR5L, CLASP1, SH2D1B, S1PR5, F2R, SLCO4C1, FCRL6, ST8SIA6, PATL2, SYTL3, NMUR1, GZMA, ELOVL6, DTHD1, SETBP1, CACNA2D2, FGFBP2, MYBL1, PHLDB2, MYO3B, TMEM255A, KIAA1671, SAMD3, TARP, TOX, ARL4C, APOBEC3G, YES1, B4GALT6, DLG3, GZMH, AMOT, PHLPP2, NPC1, RAP2A, RHEBL1, ACSL5, SNTB2, CD247, BMAL1, TBC1D31, NCALD, ARHGEF9, CD226, ARHGEF28, AUTS2, CD160, TLR3, VANGL1, NUAK1, KLRC4-KLRK1, GZMB, BNC2, SLAMF6, TFDP2, COLGALT2, RGS9, FASLG, PPP2R5C, EOMES, FRMPD3, MCTP2, ADAMTS1, CRACR2A, DLG5, PRSS23, TLE1, PTGDR, HS3ST3B1, PTPRM, ITPRIPL1, STOM, IL18RAP, IL12RB1, NEO1, COLQ, NCAM1, ZNF600, UAP1, SLC4A4, C12orf75, ABCB1, LAX1, CCL5, GNLY, RAB29, C19orf12, ARAP2, HEATR9, FKBP11, GNAO1, PRF1, PDGFD, NEDD9, CRIM1, PIK3CG, SPON2, KLRG1, HEG1, ADGRG5, GPATCH8, PPP2R2B, SPIN4, SLC25A53, MEX3C, TBX21, GPR52
